Paper: PMC10579327 (part 2 of 2)
Source: Rummagene, which extracts columns of genes from supplementary tables. Genes are given as human symbols even where the study used another organism, and not in the table's order.

Column: 41467_2023_42233_MOESM6_ESM.xlsx-Fig6e-symbol
Caption: Source Data
Genes (23): ANAPC1, ANAPC4, ANAPC5, CDC23, COPA, COPB2, DDB1, DYNC1I2, EIF3I, GEMIN5, NEDD1, NEDD8, PAFAH1B1, PRC1, PRPF19, RACK1, RBX1, SMU1, UTP15, WDR12, WDR43, WDR5, WDR70

Column: 41467_2023_42233_MOESM6_ESM.xlsx-Fig6f-symbol
Caption: Source Data
Genes (981): AAMP, ABTB1, ABTB3, AHCTF1, AHI1, AHR, AIRE, AMBRA1, AMFR, ANAPC1, ANAPC10, ANAPC11, ANAPC13, ANAPC2, ANAPC4, ANAPC5, ANAPC7, ANKIB1, ANKRD9, APAF1, APC2, APPBP2, AREL1, ARID1A, ARID1B, ARIH1, ARIH2, ARK2C, ARMC5, ARNT, ARPC1A, ARPC1B, ASB1, ASB10, ASB11, ASB12, ASB13, ASB14, ASB15, ASB16, ASB17, ASB18, ASB2, ASB3, ASB4, ASB5, ASB6, ASB7, ASB8, ASB9, ATG16L1, ATG16L2, ATG5, AURKA, BACH1, BACH2, BARD1, BAZ1A, BAZ1B, BCL6, BCL6B, BFAR, BIRC2, BIRC3, BIRC6, BIRC7, BMI1, BOP1, BPTF, BRAP, BRCA1, BRWD1, BRWD3, BTBD1, BTBD10, BTBD18, BTBD2, BTBD3, BTBD6, BTBD7, BTBD8, BTBD9, BTRC, BUB3, C10orf90, CADPS2, CAP1, CBL, CBLB, CBLC, CBLL1, CBLL2, CBX4, CCAR1, CCIN, CCNB1IP1, CCNF, CDC16, CDC20, CDC20B, CDC23, CDC26, CDC27, CDC34, CDC40, CDCA3, CDH1, CFAP52, CGRRF1, CHAF1B, CHD3, CHD4, CHD6, CHFR, CIAO1, CISH, CNOT4, COP1, COPA, COPB2, CORO1A, CORO1B, CORO1C, CORO2A, CORO2B, CORO6, CORO7, CRBN, CREBBP, CSTF1, CUL1, CUL2, CUL3, CUL4A, CUL4B, CUL5, CUL7, CUL9, DCAF1, DCAF10, DCAF11, DCAF12, DCAF13, DCAF15, DCAF16, DCAF17, DCAF4, DCAF5, DCAF6, DCAF7, DCAF8, DCAF8L1, DCUN1D1, DCUN1D2, DCUN1D3, DCUN1D5, DDB1, DDB2, DENND3, DET1, DIDO1, DLG4, DMWD, DMXL1, DMXL2, DNAI1, DNAI2, DNAI3, DPF1, DPF2, DPF3, DPH7, DTL, DTX1, DTX2, DTX3, DTX3L, DTX4, DYNC1I1, DYNC1I2, DYNC2I2, DYRK2, DZIP3, E4F1, EED, EIF3I, ELOA, ELOA2, ELOB, ELOC, ELP2, EML1, EML2, EML3, EML4, EML5, EML6, ENC1, EP300, EPS8L3, ERCC8, F12, FAF2, FANCL, FBH1, FBXL12, FBXL13, FBXL14, FBXL15, FBXL16, FBXL17, FBXL18, FBXL19, FBXL2, FBXL20, FBXL22, FBXL3, FBXL4, FBXL5, FBXL6, FBXL7, FBXL8, FBXO10, FBXO11, FBXO15, FBXO17, FBXO2, FBXO21, FBXO22, FBXO25, FBXO27, FBXO28, FBXO3, FBXO30, FBXO31, FBXO32, FBXO34, FBXO38, FBXO4, FBXO40, FBXO41, FBXO42, FBXO43, FBXO44, FBXO45, FBXO5, FBXO6, FBXO7, FBXO8, FBXO9, FBXW10, FBXW11, FBXW12, FBXW2, FBXW4, FBXW5, FBXW7, FBXW8, FBXW9, FEM1A, FEM1B, FEM1C, FUS, FYCO1, FZR1, G2E3, GAN, GEMIN5, GID4, GNB1, GNB1L, GNB2, GNB3, GNB4, GNB5, GRWD1, GTF2H2C, GTF3C1, GTF3C2, GZF1, HACE1, HDAC6, HECTD1, HECTD2, HECTD3, HECTD4, HECW1, HECW2, HERC1, HERC2, HERC3, HERC4, HERC5, HERC6, HIC1, HIC2, HIRA, HLTF, HOXB4, HUWE1, IBTK, IFT122, IFT172, IFT80, ING1, ING2, ING3, ING4, ING5, INTS12, IRAK1, IRAK4, IRF2BP1, IRF2BPL, ITCH, IVNS1ABP, JADE1, JADE2, KAT2B, KAT6A, KATNB1, KBTBD13, KBTBD2, KBTBD4, KBTBD6, KBTBD7, KBTBD8, KCMF1, KCNRG, KCTD1, KCTD10, KCTD13, KCTD15, KCTD17, KCTD18, KCTD2, KCTD20, KCTD21, KCTD5, KCTD6, KCTD7, KCTD9, KDM2A, KDM2B, KDM5A, KDM5B, KDM5C, KDM5D, KDM7A, KEAP1, KIF21A, KIF21B, KITLG, KLHDC10, KLHDC2, KLHDC3, KLHL1, KLHL10, KLHL11, KLHL12, KLHL13, KLHL14, KLHL15, KLHL17, KLHL18, KLHL2, KLHL20, KLHL21, KLHL22, KLHL24, KLHL25, KLHL27, KLHL28, KLHL3, KLHL31, KLHL38, KLHL4, KLHL40, KLHL41, KLHL42, KLHL5, KLHL6, KLHL7, KLHL8, KLHL9, KMT2A, KMT2B, KMT2C, KMT2D, LATS1, LHX1, LITAF, LLGL1, LMO7, LNX1, LNX2, LONRF1, LONRF2, LONRF3, LRR1, LRRC14, LRRC28, LRRC41, LRRC42, LRSAM1, LRWD1, LTN1, LYST, LZTR1, MAGEA1, MAGEA10, MAGEA11, MAGEA12, MAGEA2, MAGEA3, MAGEA4, MAGEA6, MAGEA8, MAGEB1, MAGEB10, MAGEB16, MAGEB18, MAGEB2, MAGEB3, MAGEB4, MAGEB5, MAGEB6, MAGEC1, MAGEC2, MAGEC3, MAGED1, MAGED2, MAGED4B, MAGEE1, MAGEE2, MAGEF1, MAGEH1, MAGEL2, MALT1, MAP3K1, MAPKBP1, MARCHF2, MARCHF7, MDM2, MDM4, MED16, MED8, MEFV, MEX3A, MEX3B, MEX3C, MEX3D, MGRN1, MIB1, MIB2, MID1, MID2, MIOS, MKRN1, MKRN2, MKRN3, MLST8, MNAT1, MPG, MPP7, MSL2, MTF2, MUL1, MYCBP2, MYLIP, MYNN, NACC1, NACC2, NARF, NAT10, NBEAL1, NBEAL2, NCCRP1, NDN, NEDD1, NEDD4, NEDD4L, NEDD8, NEURL1, NEURL1B, NEURL2, NFX1, NHLRC1, NLE1, NOL10, NOSIP, NSD1, NSD2, NSD3, NSMAF, NSMCE1, NSMCE2, NSMCE3, NUP37, NUP43, NUP62, NWD1, OSTM1, PAAF1, PAF1, PAFAH1B1, PAK1IP1, PAM, PAM16, PARP1, PATZ1, PAXIP1, PCGF1, PCGF2, PCGF3, PCGF5, PCGF6, PCMTD1, PCMTD2, PDLIM2, PDZRN3, PELI1, PELI2, PELI3, PEX10, PEX12, PEX2, PEX7, PHF1, PHF10, PHF14, PHF2, PHF21A, PHF7, PHF8, PHIP, PHRF1, PIAS2, PIAS4, PIK3R4, PINK1, PJA1, PJA2, PLAA, PLRG1, PML, POC1A, POC1B, PPARA, PPARG, PPIL2, PPP2R2A, PPP2R2B, PPP2R2C, PPP2R2D, PPWD1, PRAME, PRC1, PREB, PRKN, PRPF19, PRPF4, PTPA, PWP1, PWP2, RAB40A, RAB40AL, RAB40B, RAB40C, RABGEF1, RACK1, RAD18, RAD23A, RAE1, RAG1, RANBP2, RAPSN, RASD2, RBBP4, RBBP5, RBBP6, RBBP7, RBCK1, RBX1, RC3H1, RC3H2, RCBTB1, RCBTB2, RCHY1, REN, RFFL, RFPL1, RFPL3, RFPL4A, RFWD3, RHOBTB1, RHOBTB2, RHOBTB3, RICTOR, RIGI, RING1, RLIM, RMND5A, RNF10, RNF103, RNF11, RNF111, RNF112, RNF113A, RNF113B, RNF114, RNF115, RNF121, RNF122, RNF123, RNF125, RNF126, RNF128, RNF13, RNF130, RNF133, RNF135, RNF138, RNF139, RNF14, RNF141, RNF144A, RNF144B, RNF145, RNF146, RNF148, RNF149, RNF150, RNF151, RNF152, RNF157, RNF166, RNF167, RNF168, RNF169, RNF17, RNF170, RNF175, RNF180, RNF181, RNF182, RNF183, RNF185, RNF186, RNF187, RNF19A, RNF19B, RNF2, RNF20, RNF207, RNF208, RNF212, RNF213, RNF215, RNF216, RNF217, RNF220, RNF24, RNF25, RNF26, RNF31, RNF32, RNF34, RNF38, RNF39, RNF4, RNF40, RNF41, RNF43, RNF5, RNF6, RNF7, RNF8, RNFT1, RPTOR, RRP9, RSAD2, RSPRY1, RWDD3, SAG, SART1, SCAF11, SCAP, SEC13, SEC31A, SEC31B, SEH1L, SETMAR, SH3RF1, SH3RF2, SH3RF3, SHARPIN, SHKBP1, SHPRH, SIAH1, SIAH2, SIVA1, SKIC8, SKP1, SKP2, SLX4, SMU1, SMURF1, SMURF2, SNRNP40, SNURF, SOCS1, SOCS2, SOCS3, SOCS4, SOCS5, SOCS6, SOCS7, SPAG16, SPOP, SPOPL, SPSB1, SPSB2, SPSB3, SPSB4, SQSTM1, SSR3, STAMBP, STC1, STRAP, STRN, STRN3, STRN4, STUB1, STXBP5, STXBP5L, SYVN1, TAF3, TAF5, TAF5L, TANK, TBL1X, TBL1XR1, TBL1Y, TBL2, TBL3, TEP1, THOC3, THOC6, TLE1, TLE2, TLE3, TLE4, TLE6, TMEM129, TMF1, TNFAIP1, TNFAIP3, TOM1, TOPORS, TOR1AIP2, TRAF1, TRAF2, TRAF3, TRAF3IP2, TRAF4, TRAF5, TRAF6, TRAF7, TRAIP, TRIB3, TRIM10, TRIM11, TRIM13, TRIM14, TRIM15, TRIM16, TRIM17, TRIM2, TRIM21, TRIM22, TRIM23, TRIM24, TRIM25, TRIM26, TRIM27, TRIM28, TRIM29, TRIM3, TRIM31, TRIM32, TRIM33, TRIM34, TRIM35, TRIM36, TRIM37, TRIM38, TRIM39, TRIM4, TRIM40, TRIM41, TRIM42, TRIM43, TRIM44, TRIM45, TRIM46, TRIM47, TRIM48, TRIM49, TRIM49B, TRIM5, TRIM50, TRIM51, TRIM52, TRIM54, TRIM55, TRIM56, TRIM58, TRIM59, TRIM6, TRIM60, TRIM61, TRIM62, TRIM63, TRIM65, TRIM66, TRIM67, TRIM68, TRIM69, TRIM7, TRIM71, TRIM72, TRIM73, TRIM74, TRIM8, TRIM9, TRIML1, TRIP12, TRO, TRPC4AP, TTC3, TULP4, UBE2G1, UBE2O, UBE3A, UBE3B, UBE3C, UBE3D, UBE4A, UBE4B, UBL4A, UBOX5, UBR1, UBR2, UBR3, UBR4, UBR5, UCHL1, UFL1, UHRF1, UHRF2, UNK, UNKL, UPF1, UTP15, UTP18, VHL, VPS11, VPS18, VPS41, VPS8, WDFY1, WDFY2, WDFY3, WDFY4, WDHD1, WDR1, WDR11, WDR12, WDR13, WDR18, WDR20, WDR24, WDR25, WDR26, WDR27, WDR3, WDR31, WDR33, WDR36, WDR37, WDR4, WDR41, WDR43, WDR44, WDR45, WDR45B, WDR47, WDR48, WDR5, WDR54, WDR55, WDR59, WDR5B, WDR6, WDR62, WDR7, WDR70, WDR72, WDR74, WDR75, WDR76, WDR77, WDR81, WDR82, WDR83, WDR90, WDR91, WDTC1, WIPI2, WRAP53, WRAP73, WSB1, WSB2, WWP1, WWP2, XIAP, ZBTB1, ZBTB10, ZBTB11, ZBTB14, ZBTB16, ZBTB17, ZBTB18, ZBTB2, ZBTB20, ZBTB21, ZBTB22, ZBTB24, ZBTB25, ZBTB3, ZBTB33, ZBTB34, ZBTB35, ZBTB37, ZBTB38, ZBTB39, ZBTB4, ZBTB40, ZBTB41, ZBTB42, ZBTB43, ZBTB44, ZBTB45, ZBTB46, ZBTB47, ZBTB48, ZBTB49, ZBTB5, ZBTB6, ZBTB7A, ZBTB7B, ZBTB7C, ZBTB8A, ZBTB8B, ZBTB9, ZC3HC1, ZER1, ZFP91, ZFPL1, ZMIZ1, ZMIZ2, ZNF106, ZNF230, ZNF474, ZNF598, ZNRF1, ZNRF2, ZNRF4, ZSWIM8, ZYG11B

Column: 41467_2023_42233_MOESM6_ESM.xlsx-Fig6g-symbol
Caption: Source Data
Genes (25): BIRC2, BIRC3, BRCA1, CRBN, DCAF11, DCAF15, DCAF16, DDB2, GAN, KEAP1, KLHL12, MDM2, MIB2, MUL1, RBCK1, RNF114, RNF128, RNF146, RNF31, RNF4, SKP2, SMURF1, UHRF1, VHL, XIAP

Column: 41467_2023_42233_MOESM6_ESM.xlsx-Fig6h-Gene; 41467_2023_42233_MOESM6_ESM.xlsx-Fig6h-E3; 41467_2023_42233_MOESM6_ESM.xlsx-Fig6i-Gene
Caption: Source Data
Genes (926): AAMP, ABTB1, ABTB2, AHCTF1, AHI1, AHR, AIRE, AMBRA1, AMFR, ANAPC1, ANAPC10, ANAPC11, ANAPC13, ANAPC2, ANAPC4, ANAPC5, ANAPC7, ANKIB1, APAF1, APC2, APPBP2, AREL1, ARID1A, ARID1B, ARIH1, ARIH2, ARK2C, ARMC5, ARNT, ARPC1B, ASB1, ASB10, ASB11, ASB12, ASB13, ASB16, ASB17, ASB2, ASB3, ASB4, ASB6, ASB7, ASB8, ASB9, ATG16L1, ATG16L2, ATG5, AURKA, BACH1, BACH2, BARD1, BAZ1A, BAZ1B, BCL6, BCL6B, BFAR, BIRC2, BIRC3, BIRC6, BIRC7, BMI1, BOP1, BPTF, BRAP, BRCA1, BRWD1, BRWD3, BTBD1, BTBD10, BTBD2, BTBD3, BTBD6, BTRC, BUB3, C10orf90, CADPS2, CAP1, CBL, CBLB, CBLC, CBLL1, CBX4, CCAR1, CCNB1IP1, CCNF, CDC16, CDC20, CDC20B, CDC23, CDC26, CDC27, CDC34, CDC40, CDCA3, CDH1, CFAP251, CFAP52, CGRRF1, CHAF1B, CHD3, CHD4, CHD6, CHFR, CIAO1, CISH, CNOT4, COP1, COPA, COPB2, CORO1A, CORO1B, CORO1C, CORO2A, CORO2B, CORO6, CORO7, CRBN, CREBBP, CSTF1, CUL1, CUL2, CUL3, CUL4A, CUL4B, CUL5, CUL7, CUL9, DAW1, DCAF1, DCAF10, DCAF11, DCAF12, DCAF13, DCAF16, DCAF4, DCAF4L2, DCAF5, DCAF6, DCAF7, DCAF8, DCUN1D1, DCUN1D2, DCUN1D3, DCUN1D5, DDB1, DDB2, DET1, DIDO1, DLG4, DMWD, DMXL2, DNAAF10, DPF1, DPF2, DPF3, DTL, DTX1, DTX2, DTX3, DTX3L, DTX4, DYNC1I1, DYNC1I2, DYNC2I1, DYNC2I2, DYRK2, DZIP3, E4F1, EED, EIF3I, EIPR1, ELOA, ELOA2, ELOB, ELOC, ELP2, EML1, EML2, EML3, EML4, ENC1, EP300, EPS8L3, ERCC8, F12, FAF2, FANCL, FBH1, FBXL12, FBXL13, FBXL14, FBXL15, FBXL16, FBXL17, FBXL18, FBXL19, FBXL2, FBXL20, FBXL22, FBXL3, FBXL5, FBXL6, FBXL7, FBXL8, FBXO10, FBXO11, FBXO15, FBXO17, FBXO2, FBXO21, FBXO24, FBXO25, FBXO27, FBXO28, FBXO3, FBXO30, FBXO31, FBXO32, FBXO33, FBXO34, FBXO38, FBXO4, FBXO40, FBXO41, FBXO42, FBXO44, FBXO45, FBXO46, FBXO5, FBXO6, FBXO7, FBXO8, FBXO9, FBXW11, FBXW12, FBXW2, FBXW4, FBXW5, FBXW7, FBXW8, FBXW9, FEM1B, FEM1C, FUS, FYCO1, FZR1, G2E3, GAN, GEMIN5, GNB1, GNB1L, GNB2, GNB3, GNB4, GNB5, GRWD1, GTF2H2C, GTF3C1, GTF3C2, HACE1, HDAC6, HECTD1, HECTD2, HECTD3, HECW1, HECW2, HERC1, HERC2, HERC3, HERC4, HERC5, HERC6, HIC1, HIC2, HIRA, HLTF, HOXB4, HUWE1, IBTK, IFT122, IFT172, IFT80, IL17RB, ING1, ING2, ING3, ING4, ING5, INTS12, IRAK1, IRAK4, IRF2BP1, IRF2BPL, ITCH, IVNS1ABP, JADE1, JADE2, KAT2B, KAT6A, KATNB1, KBTBD4, KBTBD6, KBTBD7, KCMF1, KCNRG, KCTD1, KCTD10, KCTD11, KCTD12, KCTD13, KCTD14, KCTD15, KCTD17, KCTD20, KCTD3, KCTD4, KCTD5, KCTD6, KCTD8, KCTD9, KDM2A, KDM2B, KDM5A, KDM5B, KDM5C, KDM5D, KDM7A, KEAP1, KIF21A, KIF21B, KITLG, KLHDC10, KLHDC2, KLHL1, KLHL10, KLHL11, KLHL12, KLHL13, KLHL14, KLHL15, KLHL18, KLHL2, KLHL20, KLHL21, KLHL22, KLHL23, KLHL25, KLHL26, KLHL27, KLHL29, KLHL3, KLHL31, KLHL32, KLHL33, KLHL34, KLHL35, KLHL36, KLHL38, KLHL4, KLHL40, KLHL41, KLHL42, KLHL5, KLHL6, KLHL7, KLHL8, KLHL9, KMT2A, KMT2B, KMT2C, KMT2D, LATS1, LITAF, LLGL1, LMO7, LNX1, LNX2, LONRF1, LONRF3, LRRC41, LRRC42, LRSAM1, LRWD1, LTN1, LYST, LZTR1, MAGEA1, MAGEA11, MAGEA12, MAGEA2, MAGEA3, MAGEA4, MAGEA6, MAGEA8, MAGEA9B, MAGEB1, MAGEB18, MAGEB2, MAGEB4, MAGEB6, MAGEC1, MAGEC2, MAGEC3, MAGED1, MAGED2, MAGEE1, MAGEE2, MAGEF1, MAGEH1, MAGEL2, MALT1, MAP3K1, MAPKBP1, MARCHF1, MARCHF10, MARCHF3, MARCHF5, MARCHF6, MARCHF7, MARCHF8, MARCHF9, MDM2, MDM4, MED16, MED8, MEFV, MEX3B, MEX3D, MGRN1, MIB1, MIB2, MID1, MID2, MIOS, MKRN1, MKRN2, MKRN3, MLST8, MNAT1, MPG, MPP7, MSL2, MTF2, MUL1, MYCBP2, MYLIP, MYNN, NACC1, NACC2, NARF, NAT10, NCCRP1, NDN, NEDD4, NEDD4L, NEDD8, NEURL1, NEURL2, NEURL3, NFX1, NHLRC1, NLE1, NOL10, NOSIP, NSD1, NSD2, NSD3, NSMAF, NSMCE1, NSMCE2, NSMCE3, NUP37, NUP43, NUP62, NWD1, OBI1, OSTM1, PAAF1, PAF1, PAFAH1B1, PAK1IP1, PAM, PAM16, PARP1, PATZ1, PAXIP1, PCGF1, PCGF2, PCGF3, PCGF5, PCGF6, PDLIM2, PDZRN3, PDZRN4, PELI1, PELI2, PELI3, PEX10, PEX12, PEX2, PEX7, PHF1, PHF10, PHF14, PHF2, PHF21A, PHF7, PHF8, PHIP, PHRF1, PIAS2, PIAS4, PIK3R4, PINK1, PJA1, PJA2, PLAA, PLRG1, PML, POC1A, POC1B, PPARA, PPARG, PPIL2, PPP2R2A, PPP2R2B, PPP2R2C, PPP2R2D, PPWD1, PRAME, PRC1, PREB, PRKN, PRPF19, PRPF4, PTPA, PWP1, PWP2, RAB40A, RAB40B, RAB40C, RABGEF1, RACK1, RAD18, RAD23A, RAE1, RAG1, RANBP2, RAPSN, RASD2, RBBP4, RBBP5, RBBP6, RBBP7, RBCK1, RBX1, RC3H1, RC3H2, RCBTB1, RCBTB2, RCHY1, REN, RFFL, RFPL3, RFPL4A, RFWD3, RHOBTB1, RHOBTB2, RHOBTB3, RICTOR, RIGI, RING1, RLIM, RMND5A, RNF10, RNF103, RNF11, RNF111, RNF113A, RNF113B, RNF114, RNF115, RNF122, RNF123, RNF125, RNF126, RNF128, RNF13, RNF130, RNF133, RNF135, RNF138, RNF139, RNF14, RNF141, RNF144A, RNF144B, RNF146, RNF150, RNF151, RNF152, RNF157, RNF166, RNF167, RNF168, RNF169, RNF17, RNF170, RNF181, RNF182, RNF183, RNF185, RNF186, RNF187, RNF19A, RNF19B, RNF2, RNF20, RNF208, RNF213, RNF214, RNF216, RNF220, RNF24, RNF25, RNF26, RNF31, RNF32, RNF34, RNF38, RNF4, RNF40, RNF41, RNF43, RNF5, RNF6, RNF7, RNF8, RNFT1, RPTOR, RRP9, RSPRY1, RWDD3, SART1, SCAF11, SCAP, SEC13, SEC31A, SEC31B, SEH1L, SETMAR, SH3RF1, SH3RF2, SH3RF3, SHARPIN, SHKBP1, SHPRH, SIAH1, SIAH2, SIVA1, SKIC8, SKP1, SKP2, SLX4, SMU1, SMURF1, SMURF2, SNRNP40, SNURF, SOCS1, SOCS2, SOCS3, SOCS4, SOCS5, SOCS6, SOCS7, SPAG16, SPOP, SPOPL, SPSB1, SPSB2, SPSB3, SPSB4, SQSTM1, SSR3, STAMBP, STRAP, STRN, STRN3, STRN4, STUB1, STXBP5, STXBP5L, SYVN1, TAF3, TAF5, TAF5L, TANK, TBL1X, TBL1XR1, TBL1Y, TBL2, TBL3, TEP1, THOC3, THOC6, TLE1, TLE2, TLE3, TLE4, TLE6, TMEM129, TMEM183A, TMF1, TNFAIP1, TNFAIP3, TOM1, TOPORS, TRAF1, TRAF2, TRAF3, TRAF3IP2, TRAF4, TRAF5, TRAF6, TRAF7, TRAIP, TRIB3, TRIM10, TRIM11, TRIM13, TRIM14, TRIM15, TRIM16, TRIM17, TRIM2, TRIM21, TRIM22, TRIM23, TRIM24, TRIM25, TRIM26, TRIM27, TRIM28, TRIM29, TRIM3, TRIM31, TRIM32, TRIM33, TRIM34, TRIM35, TRIM36, TRIM37, TRIM38, TRIM39, TRIM4, TRIM40, TRIM41, TRIM42, TRIM43, TRIM44, TRIM45, TRIM46, TRIM47, TRIM49, TRIM5, TRIM50, TRIM51, TRIM52, TRIM54, TRIM55, TRIM56, TRIM59, TRIM6, TRIM62, TRIM63, TRIM65, TRIM68, TRIM69, TRIM7, TRIM71, TRIM72, TRIM73, TRIM74, TRIM8, TRIM9, TRIML1, TRIP12, TRO, TRPC4AP, TSPAN17, TTC3, TULP4, UBE2G1, UBE2O, UBE3A, UBE3B, UBE3C, UBE3D, UBE4A, UBE4B, UBL4A, UBOX5, UBR1, UBR2, UBR3, UBR4, UBR5, UBR7, UCHL1, UFL1, UHRF1, UHRF2, UNK, UNKL, UPF1, UTP15, UTP18, VHL, VPS11, VPS18, VPS41, VPS8, WDFY2, WDFY3, WDHD1, WDR1, WDR11, WDR12, WDR13, WDR17, WDR18, WDR20, WDR24, WDR25, WDR26, WDR27, WDR3, WDR31, WDR33, WDR36, WDR37, WDR4, WDR43, WDR44, WDR45, WDR45B, WDR47, WDR48, WDR5, WDR54, WDR55, WDR59, WDR5B, WDR6, WDR62, WDR70, WDR74, WDR76, WDR77, WDR81, WDR82, WDR83, WDR88, WDR89, WDR90, WDR91, WDR97, WDTC1, WIPI2, WRAP53, WRAP73, WSB1, WSB2, WWP1, WWP2, XIAP, ZBTB1, ZBTB10, ZBTB11, ZBTB14, ZBTB16, ZBTB17, ZBTB18, ZBTB2, ZBTB20, ZBTB21, ZBTB22, ZBTB24, ZBTB25, ZBTB3, ZBTB33, ZBTB35, ZBTB37, ZBTB38, ZBTB4, ZBTB40, ZBTB43, ZBTB44, ZBTB45, ZBTB46, ZBTB48, ZBTB49, ZBTB5, ZBTB6, ZBTB7A, ZBTB7B, ZBTB7C, ZBTB8A, ZBTB8B, ZBTB9, ZC3HC1, ZER1, ZFP91, ZMIZ1, ZMIZ2, ZNF106, ZNF230, ZNF598, ZNRF1, ZNRF2, ZNRF3, ZNRF4, ZSWIM2, ZSWIM8, ZYG11B

Column: 41467_2023_42233_MOESM6_ESM.xlsx-Fig7a-symbol
Caption: Source Data
Genes (81): AHR, AMBRA1, ASB3, ASB6, BIRC3, BIRC7, BRAP, BRCA1, CBL, CBLC, CBLL1, CCNF, CDC20, CISH, CNOT4, DCAF1, DCAF10, DCAF12, DCAF16, DCAF4, DTL, DTX3L, DZIP3, FBXL17, FBXL19, FBXL20, FBXO2, FBXO22, FBXO27, FBXO28, FBXO4, FBXO6, FBXW7, HERC5, HLTF, ITCH, KCTD5, KLHL13, LRR1, LTN1, MAP3K1, MIB1, MSL2, PEX10, RC3H1, RC3H2, RFFL, RFWD3, RNF138, RNF2, RNF20, RNF43, RNF8, RNFT1, SH3RF1, SKP2, SMURF2, SOCS1, SOCS6, SPSB2, TOPORS, TRAF2, TRAF3, TRIM11, TRIM2, TRIM21, TRIM24, TRIM33, TRIM36, TRIM37, TRIM38, TRIM5, TRIM56, TRIM7, UBE4A, UBR1, UBR2, UHRF1, VHL, VPS18, XIAP

Column: 41467_2023_42233_MOESM6_ESM.xlsx-FigS1-symbol
Caption: Source Data
Genes (214): ABTB3, AMFR, ANAPC10, APAF1, APC2, ARID1A, ARK2C, ASB1, ASB10, ASB4, ASB5, BACH1, BAZ1A, BCL6B, BIRC6, BRCA1, BTBD6, BUB3, CAP1, CBLC, CCIN, CDC26, CHD6, CISH, COPA, CORO2A, CUL2, CUL7, DCAF1, DCAF10, DCAF4, DCAF7, DCAF8L1, DCUN1D1, DDB1, DLG4, DNAI2, DNAI3, DTL, DTX3, EIF3I, ELOA2, EML4, EP300, FBXL16, FBXL19, FBXL3, FBXO15, FBXO2, FBXO28, FBXO30, FBXO44, FBXO46, FBXO47, FBXO6, FBXW12, FYCO1, FZR1, GAN, GNB1L, GNB2, GTF3C2, HECTD1, HERC3, HERC4, IFT122, ING1, INTS12, ITCH, KBTBD13, KBTBD4, KCTD12, KCTD19, KCTD9, KDM2A, KDM5B, KIF21B, KITLG, KLHDC10, KLHL13, KLHL14, KLHL18, KLHL25, KLHL27, KLHL30, KLHL38, KLHL42, KMT2B, KMT2D, LHX1, LONRF3, LRR1, LRRC14, LRSAM1, MAGEA1, MAGEA8, MAGEB3, MAGEC3, MAGEL2, MARCHF7, MARCHF9, MED16, MEX3B, MKRN1, MKRN3, MPG, NACC2, NCCRP1, NEDD4, NEURL3, NLE1, NSMAF, PAM, PAM16, PCGF2, PCGF5, PELI1, PELI3, PEX10, PHF10, PIAS4, POC1A, PPARA, PPWD1, PTPA, PWP1, RAB40B, RAB40C, RBX1, REN, RFWD3, RHOBTB2, RIGI, RMND5A, RNF111, RNF112, RNF113A, RNF114, RNF128, RNF135, RNF150, RNF167, RNF169, RNF175, RNF183, RNF186, RNF19B, RNF2, RNF26, RNF41, RPTOR, RWDD3, SEC31B, SHKBP1, SIAH1, SKP2, SLX4, SOCS7, SSR3, STXBP5, SYVN1, TBL2, TLE3, TLE4, TMEM129, TMF1, TOPORS, TRAF3IP2, TRAF4, TRIM10, TRIM13, TRIM14, TRIM22, TRIM32, TRIM35, TRIM36, TRIM43, TRIM49D2, TRIM5, TRIM61, TRIM71, TRIM73, UBE4A, UBE4B, UBL4A, UBOX5, UFL1, UPF1, UTP18, VPS11, VPS18, WDR1, WDR20, WDR31, WDR38, WDR45, WDR54, WDR59, WDR5B, WDR72, WDR81, WDR89, WRAP53, WWP2, ZBTB14, ZBTB21, ZBTB33, ZBTB35, ZBTB4, ZBTB44, ZBTB49, ZBTB7C, ZNRF2, ZYG11A

Column: 41467_2023_42233_MOESM6_ESM.xlsx-FigS4a-Unnamed_0; 41467_2023_42233_MOESM6_ESM.xlsx-FigS4b-Unnamed_0; 41467_2023_42233_MOESM6_ESM.xlsx-FigS6a-Unnamed_0; 41467_2023_42233_MOESM6_ESM.xlsx-FigS6b-Unnamed_0; 41467_2023_42233_MOESM6_ESM.xlsx-FigS12-symbol
Caption: Source Data
Genes (12): AHR, BIRC2, CRBN, DCAF11, DCAF15, DCAF16, KEAP1, MDM2, RNF114, RNF4, VHL, XIAP

Column: 41467_2023_42233_MOESM6_ESM.xlsx-FigS5a-symbol; 41467_2023_42233_MOESM6_ESM.xlsx-FigS5a-symbol_1
Caption: Source Data
Genes (18): CBLC, CDC20, CDCA3, IFT172, KCTD1, KIF21A, LNX1, MAGEA10, POC1A, PRAME, PRC1, RNF43, TRIB3, TRIM29, TRIM7, UCHL1, WDR12, WDR72

Column: 41467_2023_42233_MOESM6_ESM.xlsx-FigS5b-symbol; 41467_2023_42233_MOESM6_ESM.xlsx-FigS5b-symbol_1
Caption: Source Data
Genes (18): BIRC7, BOP1, C10orf90, CDH1, FBXO32, FBXO44, LONRF1, NEDD4L, NSMCE2, PAM16, PEX10, RHOBTB3, SIAH1, SOCS6, TBL2, TMEM129, TRAF4, TRIM63

Column: 41467_2023_42233_MOESM6_ESM.xlsx-FigS5c-symbol; 41467_2023_42233_MOESM6_ESM.xlsx-FigS5c-symbol_1
Caption: Source Data
Genes (14): CBLC, CORO2A, EPS8L3, IFT172, KBTBD11, PPP2R2C, RAB40C, RNF128, RNF43, SH3RF1, TRIM15, TRIM29, TRIM31, TRIM7

Column: 41467_2023_42233_MOESM6_ESM.xlsx-FigS5d-symbol; 41467_2023_42233_MOESM6_ESM.xlsx-FigS5d-symbol_1
Caption: Source Data
Genes (8): ASB3, FBXO5, GNB5, KLHL23, PDZRN3, RNF112, TRAF3IP2, ZBTB5

Column: 41467_2023_42233_MOESM6_ESM.xlsx-FigS10-symbol
Caption: Source Data
Genes (10): AHR, BIRC2, CRBN, DCAF11, KEAP1, MDM2, RNF114, RNF4, VHL, XIAP

Column: 41467_2023_42233_MOESM6_ESM.xlsx-FigS13-Gene
Caption: Source Data
Genes (11): AHR, BIRC2, CRBN, DCAF11, DCAF16, KEAP1, MDM2, RNF114, RNF4, VHL, XIAP

Column: 41467_2023_42233_MOESM6_ESM.xlsx-FigS15-symbol
Caption: Source Data
Genes (77): AHR, AMBRA1, ASB3, ASB6, BIRC3, BIRC7, BRAP, BRCA1, CBL, CBLC, CBLL1, CCNF, CDC20, CISH, CNOT4, DCAF10, DCAF4, DTL, DTX3L, DZIP3, FBXL17, FBXL19, FBXL20, FBXO2, FBXO22, FBXO27, FBXO28, FBXO4, FBXO6, FBXW7, HERC5, HLTF, ITCH, KCTD11, KCTD5, KLHL13, LRR1, LTN1, MAP3K1, MARCHF8, MIB1, MSL2, RC3H1, RC3H2, RFFL, RFWD3, RNF138, RNF2, RNF20, RNF43, RNF8, RNFT1, SH3RF1, SKP2, SMURF2, SOCS1, SOCS6, SPSB2, TOPORS, TRAF2, TRAF3, TRIM11, TRIM2, TRIM21, TRIM24, TRIM33, TRIM36, TRIM37, TRIM38, TRIM5, TRIM56, TRIM7, UBE4A, UHRF1, VHL, VPS18, XIAP

Column: 41467_2023_42233_MOESM6_ESM.xlsx-FigS16-symbol
Caption: Source Data
Genes (16): AURKA, BRAP, CBLC, CBLL1, CCNF, FBXL19, FBXO22, FBXO27, FBXO28, ITCH, KCTD11, KCTD5, KCTD6, PRC1, SMURF2, TRIM71

Column: 41467_2023_42233_MOESM6_ESM.xlsx-FigS17-symbol
Caption: Source Data
Genes (28): AHR, AURKA, BIRC3, CADPS2, CBLC, CBX4, CDC20, CISH, DCUN1D1, DTX3L, FBXO22, FBXO27, FBXO6, ITCH, KCTD5, LRR1, PPARG, PRC1, RFFL, RMND5A, SKP2, SMURF2, SPSB2, TRAF2, TRIB3, TRIM21, VHL, XIAP
